Paper: PMC5707921
Source: Rummagene, which extracts columns of genes from supplementary tables. Genes are given as human symbols even where the study used another organism, and not in the table's order.

Column: 12917_2017_1293_MOESM2_ESM.docx-0-Unnamed_0
Caption: for the treatment effect and the time effect can be found in “Additional file **2**  Table S2. Fold changes in gene expression upon C. diff. Treatment - statistical evaluation of the treatment and time-effect with a paired t-test. High responder (n = 5), low responder (n = 4). (DOCX 40 kb)
Genes (18): C3, CCL20, CCL5, CCR7, CD14, CXCL3, CXCL5, CXCL8, IRAK1, IRAK4, LBP, LY96, MYD88, RELA, TIRAP, TLR2, TLR4, TRAF6
